Source: Rummagene, which extracts columns of genes from supplementary tables. Genes are given as human symbols even where the study used another organism, and not in the table's order.

Genes (20): MYC, EP400, FOXM1, MYCN, NUPR1, E2F3, TP53, MAX, E2F2, EPAS1, TBX2, ATF4, TP63, RBL1, HIF1A, HNF4A, CDKN2A, RB1, CCND1, E2F1
Column: ijms-22-10810.nxml--Upstream_Regulator
Caption: identified several activated and inhibited upstream regulators, including transcription factors (TFs; Figure 4 and **Table 3**)  Transcription regulators predicted to be activated/inhibited by ingenuity pathway analysis (IPA)Holoclone vs. MerocloneMYCATF4TP53TP63HNF4ANUPR1HIF1AEPAS1CCND1Meroclone vs. ParacloneE2F1E2F3TBX2CDKN2ARB1FOXM1E2F2RBL1MAXHoloclone vs. ParacloneEP400MYCN

Paper: PMC8509450
